Paper: PMC10544379
Source: Rummagene, which extracts columns of genes from supplementary tables. Genes are given as human symbols even where the study used another organism, and not in the table's order.

Column: 12876_2023_2975_MOESM1_ESM.docx-0-Symbol; 12876_2023_2975_MOESM1_ESM.docx-1-Unnamed_0
Caption: and identified the SNVs and insertion/deletions (INDELs) using targeted enrichment sequencing (see Additional file **1**)  Additional file 1: Table S1. Targeted genes in the selected clinical colorectal cancer cases. Fifty selected autophagy-related and CRC-related genes are listed. The location and region of each gene and the coverage rate of the targeted sequencing for each region are shown. Table S2. Correlation between all SNVs and recurrence rate. Fisher’s exact test was performed for each gene that showed a similar SNV resulting in an amino acid substitution in the recurrence and non-recurrence groups. RefSeq.: allele in the reference genome, AltSeq.: Alt, any other allele found at that locus. Table S3. Correlation between ClinVar-based pathogenic SNVs and recurrence rates. Fisher’s exact test was performed for each gene that exhibited a non-synonymous SNV and was determined to be pathogenic/likely pathogenic by ClinVar. RefSeq: allele in the reference genome, AltSeq: Alt, any other allele found at that locus
Genes (50): ATG10 BECN1 ATG9A ATG7 FUNDC1 ATG12 ATG4B RB1CC1 ATG14 ATG4C ATG3 ATG16L1 RPTOR MAP1LC3A APC ATG13 PTEN PRKN PINK1 PIK3CA MAP2K1 CTNNB1 AKT1S1 MAPK1 MTOR MAPK3 PIK3R4 TP53 NRAS ATG5 ATG4A PIK3C3 MAP2K2 BNIP3L ATG9B ULK1 SMAD4 ATG16L2 ATG4D BRAF DEPTOR CALCOCO2 BNIP3 HRAS RAF1 BCL2L13 OPTN ARAF ERBB2 KRAS

Column: 12876_2023_2975_MOESM1_ESM.docx-2-Unnamed_0
Genes (10): BRAF RAF1 CTNNB1 PIK3CA TP53 PTEN SMAD4 NRAS APC KRAS
